Gene lists read by software from the paper's tables and supplementary files (Rummagene). Names were converted to human gene symbols, whatever the organism studied; row order is not kept.

Genes (2060): AAK1, AARSD1, ABCA2, ABCA3, ABCB6, ABCF1, ABHD14B, ABHD17B, ABI2, ABL2, ABLIM1, ABLIM2, ABLIM3, ABR, ACACA, ACAP2, ACBD3, ACIN1, ACLY, ACOT7, ACSL3, ACSS2, ACTA1, ACTG2, ACTR3, ADAM22, ADAR, ADCY5, ADCY6, ADD1, ADD2, ADD3, ADGRA1, ADGRB1, ADGRB3, ADGRL1, AFAP1, AFAP1L2, AGAP1, AGAP2, AGPS, AHCYL1, AHNAK, AHNAK2, AHSA1, AIDA, AIF1, AIP, AJM1, AK1, AK5, AKAP1, AKAP11, AKAP12, AKAP13, AKAP6, AKAP9, AKR1A1, AKR7A2, AKT1, AKT1S1, ALDH1L1, ALDH3A2, ALDH5A1, ALDH9A1, ALDOA, ALDOC, ALG3, ALKBH5, ALPL, ALS2, AMER2, AMIGO1, AMOT, AMPH, ANAPC1, ANK1, ANK2, ANK3, ANKIB1, ANKLE2, ANKRD13D, ANKRD17, ANKRD24, ANKS1A, ANKS1B, ANLN, ANO3, ANO6, ANTXR1, ANXA1, ANXA2, ANXA5, ANXA6, AP1G1, AP1S1, AP1S2, AP2A1, AP2A2, AP2B1, AP2M1, AP3B2, AP3D1, APBA1, APBA2, APC, APC2, APEH, API5, APIP, APLNR, APP, APRT, AQP1, AQP4, ARAP1, ARCN1, ARF4, ARFGAP1, ARFGAP2, ARFGAP3, ARFGEF2, ARFGEF3, ARGLU1, ARHGAP1, ARHGAP12, ARHGAP17, ARHGAP21, ARHGAP23, ARHGAP24, ARHGAP32, ARHGAP33, ARHGAP35, ARHGAP39, ARHGAP5, ARHGAP9, ARHGDIA, ARHGEF1, ARHGEF11, ARHGEF12, ARHGEF17, ARHGEF2, ARHGEF37, ARHGEF4, ARHGEF6, ARHGEF9, ARID1A, ARID1B, ARMC1, ARMC10, ARPP19, ARPP21, ARVCF, ASAP1, ASAP2, ASCC3, ASMTL, ASTN1, ATAT1, ATF2, ATG2A, ATG2B, ATG4B, ATG9A, ATIC, ATL1, ATL2, ATN1, ATP13A3, ATP1A1, ATP1A2, ATP1A3, ATP2A2, ATP2B1, ATP2B2, ATP2B4, ATP5F1A, ATP5F1B, ATP6AP1, ATP6V0D1, ATP6V1A, ATP6V1B2, ATP6V1H, ATP8A1, ATP8A2, ATRX, ATXN1, ATXN2, ATXN2L, AXIN2, BAD, BAG3, BAG6, BAIAP2, BAIAP3, BASP1, BAZ1B, BCAM, BCAN, BCAR3, BCAS1, BCAS3, BCL2L13, BCL2L2, BCL7B, BCL7C, BCL9, BCLAF1, BCR, BEGAIN, BIN1, BIN2, BIRC2, BLOC1S3, BLTP1, BLTP3B, BLVRA, BMPR2, BORCS5, BORCS6, BPTF, BRAF, BRAP, BRD3, BRD8, BRSK1, BRSK2, BSCL2, BSN, BTBD8, BUD13, C11orf58, C1orf198, C2CD2, C2CD2L, C2CD5, C3AR1, CA2, CAAP1, CACNA1A, CACNA1B, CACNA1C, CACNA1E, CACNB1, CACNB2, CACNB4, CACNG7, CACNG8, CADM1, CADPS, CADPS2, CALD1, CAMK1D, CAMK2A, CAMK2B, CAMK2D, CAMK2G, CAMK4, CAMKK1, CAMKK2, CAMKV, CAMSAP1, CAMSAP2, CAMSAP3, CAND1, CANX, CAP1, CAP2, CAPG, CAPN1, CAPN5, CAPS, CAPZB, CARHSP1, CARMIL1, CARMIL2, CARS1, CARTPT, CASK, CASKIN1, CASKIN2, CAST, CAVIN1, CAVIN2, CAVIN3, CBARP, CBR1, CC2D1A, CC2D1B, CCAR2, CCDC136, CCDC158, CCDC6, CCDC86, CCDC88A, CCDC9, CCDC92, CCKBR, CCM2, CCNL1, CCNL2, CCNY, CCNYL1, CCP110, CCSER2, CCT3, CCT6A, CD6, CD81, CDC16, CDC23, CDC42BPA, CDC42EP1, CDC42EP2, CDC42EP4, CDCA2, CDH10, CDH11, CDH20, CDH22, CDH6, CDH8, CDH9, CDK11A, CDK11B, CDK13, CDK16, CDK17, CDK18, CDK5R1, CDK5RAP3, CDK7, CDKL5, CDKN1B, CDKN2AIP, CDS1, CDS2, CELSR2, CEND1, CEP170, CEP170B, CEP41, CEPT1, CERS4, CFL1, CGNL1, CHAMP1, CHGA, CHGB, CHMP2A, CHMP2B, CHMP7, CHRM1, CIAPIN1, CIC, CIT, CKAP5, CKB, CLASP1, CLASP2, CLASRP, CLCC1, CLCN2, CLCN6, CLDN10, CLDN11, CLDN12, CLDN23, CLEC2L, CLIC4, CLIP1, CLIP2, CLIP3, CLIP4, CLMN, CLNS1A, CLTA, CLTC, CNDP2, CNGA3, CNKSR2, CNKSR3, CNN3, CNNM1, CNOT12, CNOT4, CNP, CNRIP1, CNTNAP1, CNTNAP2, COASY, COG1, COPA, COPB2, COPS3, CPEB3, CPNE3, CPNE5, CPNE6, CPNE7, CPSF4, CPSF7, CRACDL, CRIP2, CRK, CRKL, CRMP1, CROCC, CRYAB, CRYBG3, CRYL1, CSDE1, CSNK1D, CSNK2A2, CSRP1, CST3, CTNNA1, CTNNA2, CTNNA3, CTNNB1, CTNND1, CTNND2, CTPS1, CTR9, CTTN, CTTNBP2NL, CUL4A, CUL4B, CYB5R3, CYBRD1, CYC1, CYFIP1, CYFIP2, CYLD, CZIB, DAAM2, DAB2IP, DACT3, DAG1, DAP, DARS1, DBN1, DBNL, DBT, DCAF1, DCAF10, DCAF5, DCAF6, DCAF8, DCLK1, DCLK2, DCTN1, DCTN2, DCX, DDI2, DDN, DDX1, DDX24, DDX3X, DDX42, DDX51, DECR2, DENND2A, DENND4A, DENND4B, DENND4C, DENND5A, DENR, DES, DESI1, DGKI, DHX16, DHX29, DHX30, DHX9, DIDO1, DIP2A, DIP2B, DIS3L, DIXDC1, DLG1, DLG2, DLG3, DLG4, DLG5, DLGAP1, DLGAP2, DLGAP3, DLGAP4, DMD, DMTN, DMWD, DMXL1, DMXL2, DNAJA1, DNAJA4, DNAJB2, DNAJC5, DNAJC6, DNAL1, DNER, DNM1, DNM2, DNM3, DOC2B, DOCK1, DOCK10, DOCK11, DOCK2, DOCK3, DOCK4, DOCK5, DOCK7, DOCK9, DOK3, DPP10, DPYSL2, DPYSL3, DPYSL5, DRP2, DST, DSTN, DTD1, DTNA, DUS3L, DYNC1H1, DYNC1I1, DYNC1I2, DYNC1LI1, DYNC1LI2, DYNLL1, DYRK1A, EBAG9, EDC4, EEF1A1, EEF1A2, EEF1D, EEF2, EFHD2, EFNB3, EFR3A, EHBP1, EHD1, EHD2, EHD3, EHD4, EIF2B5, EIF3B, EIF3G, EIF3J, EIF4B, EIF4ENIF1, EIF4G2, EIF4G3, EIF5, EIF5B, ELAVL2, ELAVL4, ELF1, ELFN2, ELMO1, EMD, ENO1, ENO2, ENPP6, EPB41, EPB41L1, EPB41L2, EPB41L3, EPB41L4B, EPG5, EPHA5, EPHB2, EPM2AIP1, EPN1, EPN2, EPN3, EPRS1, EPS15, EPS15L1, ERBB4, ERBIN, ERC2, ERCC5, ERICH3, ERICH4, ERMN, ESYT1, ETFA, EVL, EXOC3, EZR, FAF1, FAF2, FAM110B, FAM114A2, FAM117B, FAM131B, FAM169A, FAM171A1, FAM171A2, FAM171B, FAM193A, FAM217B, FAM53B, FAM53C, FAM76B, FARP1, FASN, FAT3, FBXL20, FBXO2, FBXO4, FBXO41, FCHO2, FCHSD2, FERMT2, FEZ1, FGA, FGD1, FGF13, FGFR3, FHIP1B, FILIP1L, FKBP15, FKBP5, FLII, FLNA, FLNB, FLNC, FMN2, FMNL1, FMNL2, FN1, FNBP1, FNBP1L, FNDC3A, FOXJ3, FOXK1, FOXK2, FOXO1, FRMD4A, FRMD5, FRMD6, FRMD8, FRY, FSCN1, FSIP2, FUBP1, FUBP3, FUNDC1, FXR2, FXYD1, FXYD7, FYN, FYTTD1, G3BP1, G3BP2, GAB1, GAB2, GABBR2, GABRA1, GABRA3, GABRA4, GAP43, GAPDH, GAPVD1, GAREM1, GARNL3, GATAD2A, GATAD2B, GBF1, GDI1, GDI2, GFAP, GFPT1, GGA3, GGCT, GGT7, GIGYF2, GIT1, GIT2, GJA1, GLCCI1, GLRB, GLUD1, GLUL, GMFB, GMIP, GMPR2, GMPS, GNAI1, GNAO1, GNAS, GNB2, GNG12, GNG2, GNG3, GNL1, GNPDA1, GOLGA2, GORASP2, GOT1, GPALPP1, GPATCH8, GPCPD1, GPHN, GPI, GPM6B, GPN1, GPR37L1, GPRASP2, GPRIN1, GPRIN3, GPS1, GPS2, GPSM1, GRAMD2B, GRHPR, GRIA1, GRIN2A, GRIN2B, GRIN2D, GRIP1, GRIPAP1, GRM1, GRM5, GRM7, GSK3A, GSK3B, GSN, GSS, GSTM2, GSTO1, GSTP1, GTF3C2, GTF3C4, GTPBP1, GUCY1A2, GYPC, GYS1, HABP4, HBB, HBG2, HCFC1, HCLS1, HCN1, HCN2, HDAC4, HDAC5, HDAC7, HDGF, HDGFL3, HDLBP, HECTD4, HECW1, HECW2, HEPACAM, HERC1, HERC2, HGSNAT, HID1, HINT1, HIPK2, HK1, HLCS, HMGCLL1, HNRNPA1, HNRNPA2B1, HNRNPA3, HNRNPD, HNRNPH1, HNRNPH2, HNRNPH3, HNRNPU, HNRNPUL1, HOMER3, HOOK3, HPRT1, HS1BP3, HSD17B4, HSF1, HSP90AA1, HSPA12A, HSPA4, HSPA4L, HSPA8, HSPB1, HSPB6, HSPB8, HSPBP1, HSPD1, HSPH1, HTT, HUWE1, HYOU1, ICAM1, IFI16, IGF2R, IGSF11, IGSF9B, IKBKG, IL1RAP, ILDR2, ILF2, ILF3, IMPA1, IMPDH2, INA, INF2, INPP4B, INPPL1, IPCEF1, IQGAP2, IQSEC1, IQSEC2, IRAG1, IRF2BP1, IRF2BPL, IRS2, ISCU, ITFG2, ITGA5, ITGA6, ITM2C, ITPKB, ITPRID2, ITSN1, ITSN2, JAKMIP1, JAKMIP2, JAKMIP3, JCAD, JMY, JPH1, JPT1, JUP, KALRN, KANK1, KANK2, KANK3, KANSL1, KATNIP, KAZN, KBTBD11, KCNA2, KCNAB2, KCNB1, KCNC1, KCNC2, KCND2, KCNH1, KCNH7, KCNIP4, KCNJ4, KCNMA1, KCNN3, KCNQ2, KCNQ3, KCNQ5, KCTD12, KCTD16, KCTD7, KCTD8, KHSRP, KIAA0232, KIAA0513, KIAA1217, KIAA1549, KIAA1549L, KIAA1671, KIF13A, KIF13B, KIF1A, KIF1B, KIF1C, KIF21A, KIF21B, KIF2A, KIF3A, KIFAP3, KIFC2, KLC1, KLC2, KLC4, KLF3, KNDC1, KPNA3, KRABD5, KRI1, KRT13, KSR2, KTN1, KYAT3, L1CAM, LAMTOR1, LANCL1, LANCL2, LAP3, LARP1, LARP1B, LARP4, LARP7, LATS1, LDHB, LGALS1, LGALSL, LIMA1, LIMCH1, LIMK1, LINGO1, LIPE, LLGL1, LMNA, LMNB1, LMNB2, LMO7, LMTK3, LRATD1, LRATD2, LRFN2, LRFN4, LRP1, LRP4, LRRC20, LRRC47, LRRC4B, LRRC7, LRRC8A, LRRFIP1, LRRFIP2, LRRTM4, LRWD1, LSM12, LSM14A, LURAP1, LYSMD2, LYST, M6PR, MACF1, MACROH2A1, MADD, MAG, MAGI2, MAGI3, MAOB, MAP1A, MAP1B, MAP1S, MAP2, MAP2K1, MAP2K4, MAP3K10, MAP3K2, MAP3K5, MAP3K7, MAP3K8, MAP3K9, MAP4, MAP4K2, MAP4K4, MAP6, MAP6D1, MAP7, MAP7D1, MAPK4, MAPK8IP1, MAPK8IP2, MAPK8IP3, MAPRE3, MAPT, MARCKS, MARCKSL1, MARF1, MARK1, MARK3, MARK4, MAST1, MAST2, MAST3, MAST4, MATK, MB21D2, MBOAT7, MBP, MCC, MCF2L, MCMBP, MCOLN1, MCRIP1, MCTP1, MDC1, MDH1, MDH2, MDP1, MED1, MEF2A, MEF2C, MEPCE, MET, METTL13, METTL26, MFAP1, MFAP3L, MFF, MGLL, MGRN1, MIA2, MICAL1, MICAL3, MICALL2, MID1, MIEF1, MINK1, MIOS, MLC1, MLF2, MLIP, MMACHC, MOB1B, MOB3B, MOCS2, MON2, MPDZ, MPP2, MPP3, MPP7, MPRIP, MPST, MRTFA, MRTFB, MS4A7, MSL1, MSL3, MSN, MT1X, MTA1, MTCH1, MTCL2, MTDH, MTFR1L, MTHFD1, MTMR1, MTMR3, MTMR9, MTOR, MTSS2, MTX3, MUC16, MUC5B, MVB12B, MVP, MYADM, MYBBP1A, MYCBP2, MYEF2, MYH10, MYH11, MYH14, MYH7B, MYL11, MYL12A, MYL12B, MYLK, MYO18A, MYO5A, MYO6, MYO9B, MYRIP, NAB2, NAGK, NANS, NAP1L1, NAP1L4, NAP1L5, NAPA, NAPG, NAV1, NAV2, NAXD, NBEA, NCAM1, NCDN, NCK1, NCK2, NCKIPSD, NCOA2, NCOA7, NCOR1, NCOR2, NDEL1, NDRG1, NDRG2, NDRG3, NDRG4, NEBL, NECAB1, NECAB2, NECAP1, NECTIN1, NEDD1, NEDD4L, NEFH, NEFL, NEFM, NEGR1, NEK1, NELFA, NELFB, NEMF, NEO1, NES, NEU3, NEXN, NFASC, NFATC1, NFATC2, NFATC4, NFIA, NFIC, NFIX, NFRKB, NFX1, NGEF, NHERF1, NIBAN2, NIPBL, NISCH, NKAP, NLGN2, NMD3, NMT1, NOL4L, NOL9, NOLC1, NONO, NOP58, NOS1, NOTCH2, NOVA1, NPDC1, NPEPPS, NPM1, NPTX1, NPY, NRBP1, NRBP2, NRCAM, NRSN2, NSF, NSFL1C, NSMF, NSUN2, NT5C, NTRK3, NUAK1, NUCKS1, NUDT3, NUDT9, NUFIP2, NUMA1, NUMBL, NUP153, NUP160, NUP214, NUP35, NUP62, NUP88, NUP98, OBSL1, ODF2, OGA, OPTN, OSBP, OSBP2, OSBPL10, OSBPL11, OSBPL1A, OSBPL3, OSMR, OSTF1, OSTM1, OTUB1, OTUD4, OTUD5, OTUD7A, OXR1, P2RX7, PABIR1, PABIR2, PACS1, PACS2, PACSIN1, PACSIN3, PADI2, PAFAH1B2, PAFAH1B3, PAK1, PAK3, PAK5, PAK6, PALLD, PALM, PALM2AKAP2, PALM3, PAM, PAM16, PANK2, PANK4, PARD3, PARD3B, PARD6A, PARN, PARP1, PARP4, PBRM1, PCBP1, PCDH1, PCDH7, PCDH8, PCDH9, PCDHGC5, PCK2, PCLO, PCM1, PCNT, PCSK1N, PCYT1B, PCYT2, PDCD4, PDE12, PDE1A, PDE1B, PDE1C, PDE4A, PDE4B, PDE4D, PDE7B, PDHA1, PDIA3, PDLIM2, PDLIM5, PDS5A, PDS5B, PDZD4, PEA15, PEAK1, PEBP1, PEX5L, PFDN4, PFKFB2, PFKL, PFKM, PFKP, PGBD5, PGD, PGK1, PGLS, PGM1, PGM2L1, PGM3, PGM5, PGRMC1, PGRMC2, PHACTR1, PHACTR2, PHACTR3, PHACTR4, PHAF1, PHB1, PHB2, PHC3, PHF12, PHF2, PHF21A, PHF3, PHGDH, PHKA1, PHKA2, PHKB, PHLDB1, PHLPP1, PHRF1, PHYHIPL, PI4K2A, PI4KA, PIANP, PIEZO1, PIGZ, PIK3C2A, PIK3C3, PIK3R1, PIKFYVE, PIP4K2B, PIP4P1, PIP4P2, PIP5KL1, PITPNC1, PITPNM1, PITPNM2, PITPNM3, PKM, PKN1, PKN2, PKP2, PKP4, PLA2G4C, PLCB1, PLCB2, PLCD1, PLCD3, PLCG1, PLCH2, PLCL1, PLCL2, PLEC, PLEKHA5, PLEKHA6, PLEKHA7, PLEKHB1, PLEKHF2, PLEKHG3, PLEKHM2, PLIN1, PLP1, PLPBP, PLPPR2, PLPPR3, PLPPR4, PLXNB1, PLXNC1, PML, PNCK, PNKP, PNN, PNPLA2, PNPLA6, PNPO, POGZ, POLDIP3, POLR2A, POP1, POU3F4, PPA2, PPAN, PPDPF, PPFIA1, PPFIA2, PPFIA3, PPFIA4, PPFIBP1, PPFIBP2, PPHLN1, PPIA, PPID, PPIL4, PPM1H, PPM1J, PPME1, PPP1R11, PPP1R12A, PPP1R12B, PPP1R12C, PPP1R14A, PPP1R16B, PPP1R1B, PPP1R2, PPP1R3F, PPP1R3G, PPP1R9A, PPP1R9B, PPP3CA, PPP6R3, PRAG1, PRAM1, PRDX2, PRDX5, PRDX6, PREX1, PRICKLE2, PRKAA2, PRKAB2, PRKACB, PRKAG2, PRKAR1A, PRKAR2A, PRKAR2B, PRKCA, PRKCB, PRKCD, PRKCE, PRKCG, PRKCI, PRKD1, PRKD3, PRKG1, PRKRA, PROX1, PRP4K, PRPF31, PRPS1, PRR12, PRRC2C, PRRT2, PRUNE2, PRXL2B, PSAT1, PSD, PSD3, PSEN2, PSMA2, PSMA5, PSMD1, PSMD2, PTBP2, PTGES3, PTGR1, PTK2, PTK2B, PTPN11, PTPN12, PTPN13, PTPN14, PTPN3, PTPN6, PTPN9, PTPRC, PTPRN2, PTPRR, PTPRU, PTPRZ1, PUM2, PURA, PURB, PUS1, PWP1, PWWP2A, PXN, PYCR3, PYGB, PYGO2, QDPR, R3HDM1, R3HDM2, RAB11B, RAB11FIP1, RAB11FIP2, RAB11FIP5, RAB12, RAB14, RAB3A, RAB3B, RAB3C, RAB3GAP1, RAB3GAP2, RAB3IP, RAB4B, RAB7A, RABEP1, RABL6, RAC1, RAD23A, RAF1, RALBP1, RALGAPA1, RALGAPB, RAMAC, RANBP1, RANBP10, RANBP2, RANBP3, RANGAP1, RAP1GAP, RAP1GAP2, RAP2A, RAP2B, RAPGEF1, RAPGEF2, RAPH1, RASAL1, RASAL2, RASGRF1, RASGRF2, RASIP1, RB1CC1, RBBP6, RBM10, RBM14, RBM15, RBM15B, RBM17, RBM25, RBM26, RBM4B, RBMX2, RBSN, RC3H1, RC3H2, RCAN1, RCSD1, RECQL5, RELCH, RELL2, REPS1, REPS2, RER1, RETREG2, RETREG3, RFC1, RFFL, RFTN1, RFTN2, RGL2, RGS12, RGS14, RGS6, RGS7, RGS7BP, RHOC, RHOT1, RIC1, RIC8A, RIMBP2, RIMS1, RIMS2, RIMS3, RIN1, RIN2, RIPK2, RIPOR1, RMDN3, RNF11, RNF146, RNF19A, RNF20, RNF34, ROBO1, ROCK2, RPAP1, RPH3A, RPL18A, RPLP0, RPLP1, RPLP2, RPRD2, RPS27, RPS3, RPS6KA2, RPS6KA3, RPS6KA4, RPS6KC1, RPTOR, RRAGC, RRAS2, RSF1, RSL1D1, RSRC2, RTN1, RTN3, RTN4, RUFY3, RUNDC3A, RUSC2, RYBP, RYR2, S100A13, S1PR1, SACM1L, SACS, SAMD12, SAMD14, SAMD4A, SAMD4B, SAMHD1, SART1, SASH1, SATB2, SBF1, SCAF1, SCAMP2, SCAP, SCG2, SCN2A, SCRIB, SCYL1, SDSL, SEC16A, SEC22B, SEC23IP, SEC31A, SELENBP1, SENP3, SERINC1, SERPINB6, SESTD1, SETD1A, SETMAR, SEZ6L2, SF3B1, SFXN5, SGIP1, SGPP1, SGTB, SH2B1, SH2D3C, SH2D5, SH3BGRL, SH3BP1, SH3BP4, SH3BP5, SH3BP5L, SH3GLB2, SH3KBP1, SH3PXD2A, SH3PXD2B, SH3RF1, SHANK1, SHANK2, SHANK3, SHC3, SHROOM2, SHTN1, SIK2, SIK3, SIN3A, SIPA1L1, SIPA1L2, SIRT2, SKIC2, SLC12A4, SLC12A5, SLC12A6, SLC14A1, SLC15A2, SLC17A7, SLC1A2, SLC1A3, SLC20A2, SLC22A17, SLC23A2, SLC24A2, SLC25A11, SLC25A46, SLC25A6, SLC2A11, SLC2A13, SLC2A3, SLC2A6, SLC35G2, SLC35H1, SLC39A10, SLC45A4, SLC4A10, SLC4A3, SLC4A4, SLC6A1, SLC6A15, SLC6A17, SLC7A14, SLC7A2, SLC8A2, SLC9A1, SLC9A9, SLCO2B1, SLK, SLTM, SMAP2, SMARCA1, SMARCA2, SMARCC2, SMCR8, SMG1, SMG8, SMG9, SMPD3, SNAP25, SNAP91, SND1, SNTA1, SNTB1, SNTB2, SNX1, SNX15, SNX16, SNX17, SNX2, SNX27, SNX3, SNX30, SNX4, SNX9, SOBP, SOD1, SON, SORBS1, SORBS2, SORBS3, SORT1, SOS1, SOWAHB, SOWAHD, SOX10, SP100, SPAG16, SPAG9, SPARCL1, SPAST, SPATA2, SPATA33, SPATC1L, SPATS2L, SPECC1, SPHK2, SPINDOC, SPIRE1, SPP1, SPTAN1, SPTB, SPTBN1, SPTBN4, SQSTM1, SRA1, SRC, SRCIN1, SRF, SRGAP2, SRGAP3, SRP72, SRPK2, SRRM1, SRRM2, SRRM4, SRRT, SRSF10, SRSF6, SRSF7, SRSF9, SSBP3, SSH1, SSH2, SSH3, SSRP1, SSX2IP, STAG2, STARD13, STAT1, STAT3, STIM2, STK11, STK32C, STK39, STMN1, STMN3, STON2, STRIP1, STRIP2, STRN, STRN3, STRN4, STT3B, STUB1, STUM, STX16, STX17, STX1A, STX1B, STX7, STXBP1, STXBP5, STXBP6, SUB1, SUCLA2, SUGP2, SUGT1, SUN2, SUPT20H, SV2A, SV2B, SYAP1, SYBU, SYN1, SYN2, SYN3, SYNDIG1, SYNE1, SYNGAP1, SYNGR3, SYNJ1, SYNJ2, SYNM, SYNPO, SYNPO2, SYNRG, SYP, SYT1, SYT11, SYT12, SYT17, SYT4, SYT7, SYT9, SYTL4, SZRD1, SZT2, TAB3, TACC1, TACC2, TAF12, TAF3, TAGLN2, TALDO1, TANC2, TAOK1, TAOK2, TARDBP, TARS1, TAX1BP1, TBC1D1, TBC1D10B, TBC1D15, TBC1D22A, TBC1D4, TBC1D9B, TBCB, TBCEL, TBCK, TBR1, TCEA1, TCF25, TCOF1, TCP1, TENM4, TERF2IP, TESPA1, TEX2, TFAP4, TFCP2, TFEB, TFIP11, TGFB1I1, TGOLN2, THEM6, THRAP3, THY1, TIAM1, TIAM2, TIGAR, TJAP1, TJP1, TJP2, TLE4, TLN1, TLN2, TMCC1, TMCC2, TMEM132A, TMEM151B, TMEM163, TMEM200C, TMEM230, TMEM245, TMEM25, TMEM266, TMEM63C, TMEM74B, TMEM87A, TMEM94, TMF1, TNC, TNIK, TNIP1, TNR, TNRC6C, TNS1, TNS2, TNS3, TOB1, TOM1, TOM1L2, TOMM70, TOP2B, TP53BP1, TP53BP2, TPD52, TPD52L1, TPD52L2, TPM3, TPMT, TPPP, TPPP3, TPRG1L, TPRN, TRAF4, TRAFD1, TRAPPC10, TRAPPC12, TRAPPC14, TRAPPC8, TRAPPC9, TRIM2, TRIM28, TRIM3, TRIM32, TRIM35, TRIM36, TRIM37, TRIM46, TRIM47, TRIO, TRIP12, TRIP6, TSC2, TSC22D4, TSPYL2, TTC28, TTC7B, TTC9, TTLL12, TTYH1, TTYH2, TTYH3, TUBA1A, TUBA1B, TUBA1C, TUBB, TUBB2A, TUBB2B, TUBB3, TUBB4B, TUBB8, TUSC2, TWF1, TYRO3, UBA1, UBAP1, UBAP2L, UBC, UBE2D3, UBE2O, UBE3C, UBE4B, UBR1, UBR2, UBR4, UBXN1, UBXN6, UCHL3, UFD1, UFL1, UGP2, ULK1, UNC13A, UNC13C, UNC5C, UNC79, UNC80, UNK, UQCRC2, URB1, USP11, USP24, USP32, USP43, USP47, USP5, USP7, USP8, USP9X, UTP20, UTRN, VAMP2, VAMP4, VCAN, VCL, VCP, VDAC1, VDAC2, VDAC3, VIM, VIPAS39, VIRMA, VMA12, VPS13C, VPS13D, VPS26A, VPS26B, VPS35, VPS39, VPS50, VPS52, VPS53, VSNL1, VWA5A, WAC, WASL, WDFY1, WDFY3, WDR1, WDR11, WDR17, WDR20, WDR44, WDR47, WDR48, WDR59, WDR7, WDR77, WDR81, WDTC1, WHRN, WIPF2, WIPF3, WNK1, WNK2, WTAP, WWC1, WWP1, XCR1, XK, XKR7, XRN2, YAP1, YEATS2, YKT6, YLPM1, YRDC, YTHDC1, YWHAB, YWHAE, YWHAQ, YWHAZ, ZBTB7A, ZC3H13, ZC3H18, ZC3H4, ZC3H7A, ZC3H7B, ZC3HAV1, ZC3HC1, ZDHHC5, ZEB2, ZFYVE19, ZFYVE26, ZHX2, ZMYND8, ZNF185, ZNF318, ZNF365, ZNF446, ZNF592, ZNF608, ZNF609, ZNF638, ZNF639, ZNF652, ZNF808, ZNRF2, ZRANB2, ZYX, ZZEF1
Column: NIHMS521577-supplement-2.xlsx-Page_2-Unnamed_5

Paper: PMC4014310 (part 2 of 2)
